Source: Rummagene, which extracts columns of genes from supplementary tables. Genes are given as human symbols even where the study used another organism, and not in the table's order.

Genes (32): CSF1R VHL ARID1A HIF1A ERBB4 BAP1 THBS1 SETD2 PIK3CB DNMT3A TCF12 MTOR ZNF384 KMT2C MYH11 RNF213 ERCC5 SMARCA4 ROS1 PDE4DIP PAX8 TET1 ERCC4 PBRM1 AFF3 FGFR4 TAF1L CBL PTPRD CSMD3 NSD2 DPYD
Column: NIHMS684828-supplement-6.docx-0-Table_Sup_2_Somatic_mutation_profiles_in_rhabdoid_epithelioid_and_sarcomatoid_components_of_ccRCC_2; nihms684828.nxml--Gene
Caption: of these being mutated in our cohort of rhabdoid clear cell renal cell carcinoma (**Supplementary Table 2**)

Genes (22): SMARCB1 DNMT3A PARP1 BRAF TGFBR2 CSMD3 CTNNB1 LIFR SETD2 MTOR NFE2L2 MTR PBRM1 TSC1 VHL EP300 TOP1 PLCG1 HSP90AA1 TRRAP PIK3CA BAP1
Column: NIHMS684828-supplement-8.docx-0-Table_Supplementary_4_Somatic_mutation_profiles_in_different_epithelioid_E_regions_of_clear_cell_renal_cell_carcinoma_2
Caption: 3/4 patients (75%) and in driver mutations in 2/4 patients (50%) as shown in **Supplementary Table 4**

Paper: PMC4556533
